Gene lists read by software from the paper's tables and supplementary files (Rummagene). Names were converted to human gene symbols, whatever the organism studied; row order is not kept.

Genes (2202): A4GALT AARD ABCA3 ABCA5 ABCC2 ABCC8 ABCD1 ABHD11 ABLIM2 ABLIM3 ABTB2 ACAA2 ACAD11 ACAP2 ACBD4 ACBD7 ACHE ACO1 ACOT7 ACSL1 ADA ADAM10 ADAM11 ADAM15 ADAM2 ADAMTS19 ADAMTS7 ADAMTS9 ADAMTSL5 ADAT2 ADCK2 ADCY1 ADGRB1 ADGRB2 ADGRF4 ADGRL2 ADISSP ADM ADORA1 ADORA2B ADPRH ADPRS ADRA2C ADSS1 AEN AFAP1 AFAP1L2 AFF1 AGAP3 AGL AGO4 AGPAT2 AGR2 AGR3 AGTRAP AHNAK AHNAK2 AHRR AIMP2 AK4 AKAP10 AKAP5 AKAP6 AKAP9 AKR7A2 ALCAM ALDH1A3 ALDH3B1 ALDH3B2 ALKBH2 ALMS1 ALOXE3 ALPK1 ALS2CL AMIGO2 AMMECR1 AMOT AMOTL2 ANGPTL4 ANK3 ANKAR ANKH ANKRD13A ANKRD18A ANKRD26 ANKRD31 ANKRD34B ANKRD35 ANKRD36B ANO10 ANO7 ANXA1 AOPEP AP3B1 AP3B2 APAF1 APCDD1 APLP1 APOD APOE AQP3 AQR ARC ARFGAP3 ARFGEF1 ARFGEF3 ARG2 ARHGAP11B ARHGAP18 ARHGAP39 ARHGDIB ARHGDIG ARHGEF25 ARHGEF28 ARHGEF37 ARID2 ARID4A ARID4B ARID5A ARL13B ARL17A ARL4A ARL4D ARL6 ARMC9 ARMCX5 ARPC1B ARRDC3 ARSD ART4 ASAP2 ASB13 ASH2L ASIC4 ASPNAT ASRGL1 ASS1 ASTL ATAD2B ATAD3B ATF3 ATF6B ATM ATP11B ATP13A4 ATP2C2 ATP6V0A4 ATP6V0D2 ATP6V0E2 ATP8A2 ATP8B1 ATP9A ATPAF2 ATRX ATXN1 AVIL AVPI1 AZI2 B2M B3GALNT1 B3GAT3 B3GLCT B4GALNT4 B4GALT2 B4GALT7 BACE2 BAG1 BAIAP2L1 BAIAP3 BAMBI BASP1 BATF BAZ2B BBC3 BBS10 BBS12 BCAR1 BCAS4 BCCIP BCL7C BCLAF3 BFSP1 BHLHE40 BICRAL BIRC2 BIRC5 BIRC6 BLOC1S4 BLOC1S5 BLTP1 BLTP3A BLTP3B BMERB1 BMF BMP1 BMP7 BMP8B BMPR2 BPGM BPHL BPTF BRAF BRD8 BRI3 BRINP3 BSCL2 BSPRY BST2 BTBD8 BTBD9 BTC BTG1 BUD23 C12orf42 C12orf75 C14orf132 C17orf107 C19orf81 C1QTNF6 C1orf122 C1orf216 C1orf35 C21orf91 C22orf39 C2CD2 C3orf70 C5orf24 C6orf132 C6orf141 C8orf88 C9orf152 C9orf72 CA11 CA2 CA5B CABIN1 CABYR CACNA1C CADPS2 CALCOCO2 CALM1 CAMK1D CAMK2N1 CAMKK1 CAMSAP3 CAND1 CAPN12 CAPN2 CAPN9 CAPS2 CAPZB CARD19 CARD8 CARF CARNS1 CASC3 CASK CASKIN1 CASKIN2 CAV1 CAV2 CBARP CBFA2T3 CBR1 CBR3 CCDC117 CCDC125 CCDC126 CCDC138 CCDC14 CCDC146 CCDC170 CCDC191 CCDC28B CCDC50 CCDC71L CCDC85A CCDC85B CCDC85C CCDC86 CCL28 CCM2L CCN1 CCN5 CCR3 CCSER1 CD109 CD164 CD22 CD36 CD47 CD81 CD9 CD99 CDC14A CDC20 CDC34 CDC42BPA CDC42EP1 CDC42EP2 CDC42EP3 CDC42SE2 CDCA7 CDH18 CDK14 CDK19 CDKN1A CDKN1B CDKN2B CDPF1 CDR2L CDRT4 CDS1 CDYL2 CEBPB CECR2 CELSR1 CELSR2 CEMIP CENPA CENPC CENPV CEP120 CEP126 CEP135 CEP162 CEP170 CEP170B CEP57L1 CEP68 CEP72 CEP85L CEPT1 CERCAM CERK CERS2 CERT1 CES4A CFAP69 CFLAR CGNL1 CGREF1 CHAMP1 CHCHD10 CHCHD7 CHD6 CHEK2 CHIC1 CHID1 CHM CHST11 CHST15 CIART CILP2 CISH CITED2 CITED4 CKAP4 CLASP1 CLASP2 CLASRP CLCN4 CLDN7 CLDN9 CLGN CLIP2 CLIP4 CLMB CLPP CLTCL1 CLU CMSS1 CMTM8 CMTR2 CNKSR3 CNN2 CNNM1 CNOT2 CNOT8 COA1 COBL COG5 COG6 COL12A1 COL16A1 COL1A1 COL21A1 COL4A3 COL4A5 COL4A6 COL6A1 COL6A2 COL6A3 COL9A2 COLEC10 COMTD1 COPB2 COPG1 COPZ2 CORO7 COX5A CPAMD8 CPD CPEB4 CPLANE1 CPM CPNE3 CPNE7 CPTP CRACDL CRACR2A CREBZF CRELD1 CRELD2 CRNKL1 CRY2 CRYZL1 CSNK1A1 CSNK2A3 CSTA CSTPP1 CT83 CTHRC1 CTNND1 CTNND2 CTPS2 CTSD CTSH CTSK CTSL CTSZ CTU2 CTXN1 CUL5 CUTC CXXC4 CYB5R1 CYB5R3 CYB5R4 CYC1 CYLD CYP1A1 CYP24A1 CYP26B1 CYP27B1 CYTH3 DAAM1 DAPK2 DAPK3 DBN1 DBT DCBLD2 DCDC2 DCLRE1C DCPH1 DCTN4 DCTPP1 DDAH1 DDHD1 DDI2 DDIT3 DDIT4 DDR1 DDX10 DDX17 DDX39A DDX39B DDX43 DDX60L DEAF1 DECR1 DECR2 DENND4A DENND4C DENND5A DGAT2 DGKE DGKH DHCR7 DHRS1 DHRS2 DHX16 DHX8 DIP2A DIP2B DIP2C DIPK1A DIPK1B DIRAS1 DIRAS2 DIS3 DIS3L2 DLC1 DLG5 DLL1 DLL4 DLX1 DLX2 DLX3 DMGDH DMKN DMXL1 DMXL2 DNAH14 DNAH7 DNAJA4 DNAJB6 DNAJC22 DNAJC30 DNASE1L2 DNPEP DNPH1 DOCK1 DOCK11 DOCK4 DOCK7 DOCK9 DOK1 DOK3 DOLPP1 DOP1A DPP4 DPY19L1 DPY19L3 DPY19L4 DRD1 DSC2 DSG2 DSP DTWD2 DTX2 DUSP1 DUSP10 DUSP12 DUSP14 DUSP16 DUSP5 DUSP9 DUT DVL2 DYNC1LI1 DYNC2I1 DZIP3 E2F4 E2F6 EARS2 ECHDC2 ECI2 EEF1AKMT3 EEF1B2 EEF1E1 EEIG2 EFCAB13 EFCAB7 EFNA1 EFNA3 EFNA5 EGLN3 EGR3 EHD2 EHD3 EHD4 EHHADH EID2 EID3 EIF2B2 EIF3I EIF4A3 EIF5A ELAPOR1 ELF1 ELFN1 ELOVL4 ELOVL5 ELOVL7 ELP2 ELP4 EMC2 EML1 EML3 EML6 EMSY ENC1 ENO2 ENO3 ENPP1 ENPP4 ENPP5 ENTREP3 EPAS1 EPB41L2 EPB41L4A EPG5 EPHA6 EPHA7 EPM2AIP1 EPOP EPOR EPS15 ERBB4 ERC1 ERMAP ERV3-1 ERVMER34-1 ESR1 ETNK2 ETS2 ETV5 ETV6 EVI5 EVL EXOC6B EYA3 EZH1 EZH2 F12 F2RL1 FABP5 FADS3 FAH FAM111A FAM120B FAM131C FAM13A FAM178B FAM193A FAM20C FAM216A FAM220A FAM227A FAM229A FAM47E-STBD1 FAM76B FAM8A1 FANCL FAR2 FASN FAT1 FAT4 FAXDC2 FBL FBLN1 FBN2 FBRSL1 FBXL17 FBXL4 FBXL6 FBXO16 FBXO32 FBXO44 FBXO8 FCGR2B FCGR2C FCHO2 FECH FERMT1 FGD3 FGFR1OP2 FGFRL1 FHL2 FHOD1 FIGN FJX1 FKBP10 FLNB FLOT2 FMN1 FNBP1 FNDC3A FNTA FOXA1 FOXP1 FREM2 FRK FRYL FSCN1 FSD1 FSIP1 FSTL3 FSTL4 FUOM FURIN FYN FZD4 FZD6 FZR1 G6PD GAA GAB1 GAD1 GADD45A GADD45G GADD45GIP1 GAL GALE GALK1 GALNT14 GALNT16 GALNT18 GALNT4 GALNT5 GALNT6 GAS2L1 GAS6 GASK1B GATA3 GBE1 GCC2 GCSH GDAP1 GDF15 GDPD5 GEM GEMIN2 GEMIN6 GFPT1 GFRA1 GGA2 GHDC GHR GLCCI1 GLRX5 GLS2 GMPPA GNA14 GNAQ GNB1 GNB1L GNE GNG12 GNPTAB GOLGA4 GOLGA6L9 GOLGB1 GOLIM4 GON4L GORAB GP2 GPC6 GPD2 GPER1 GPNMB GPR107 GPR155 GPR176 GPR87 GPRC5A GPX3 GRAMD2B GRB7 GREB1L GRHL2 GRK6 GSK3B GSN GSTA4 GTF2H3 GTF3C1 GTPBP3 GUCY1A1 H1-10 HABP4 HACD2 HACE1 HCK HDLBP HEATR5A HEATR5B HECTD2 HEMK2 HES1 HES2 HEY1 HEY2 HGFAC HGSNAT HHAT HIF1A HIPK3 HLA-DRB1 HLF HMBOX1 HMGA1 HMGN3 HNRNPH1 HOOK3 HPCAL1 HPDL HPS1 HPS6 HRK HS3ST5 HS6ST2 HSD3B7 HSPA6 HSPB8 HTRA1 HTRA2 HYCC1 ID2 ID4 IER3 IER5 IER5L IFI6 IFIT1 IFIT2 IFITM10 IFNAR1 IFNGR1 IFT80 IFT81 IFT88 IGF1R IGF2BP1 IGFBP2 IGFBP3 IGFBP4 IGFBP5 IGSF1 IGSF3 IKBKB IL4R IL6R IMMP2L IMPA1 INAFM2 INF2 INHBA INPP1 INPP4B INPP5J INSIG1 INSYN1 INTS7 INTU IQCN IRF1 IRF2BPL IRX2 IRX4 ISG15 ISOC1 ISYNA1 ITFG1 ITGA2 ITGA2B ITGA7 ITGB2 ITGB6 ITGB7 ITIH6 ITM2C ITPK1 ITPKA ITPKC ITPR2 ITPRIPL2 ITSN1 JAG2 JAK3 JHY JMJD1C JPT1 JUN JUND KAT6B KATNIP KBTBD7 KCND3 KCNF1 KCNG1 KCNG3 KCNK15 KCNK2 KCNK5 KCNMA1 KCNMB3 KCNN4 KCNS3 KCP KCTD9 KDM4C KDM7A KHDC4 KHK KIAA1143 KIAA1217 KIDINS220 KIF21A KIF26A KIF3C KIFC3 KIZ KLB KLC3 KLF12 KLF13 KLF16 KLF3 KLF6 KLF8 KLF9 KLHDC8B KLHL13 KLHL22 KLHL31 KLHL42 KLLN KMT2C KPNA5 KRABD2 KRABD3 KRABD5 KREMEN2 KRT16 KRT23 KRT6A KRT7 KTN1 KYNU L1CAM LACC1 LACTB LAD1 LAG3 LAGE3 LAMB1 LAMB3 LANCL2 LARGE1 LARP6 LARP7 LATS1 LBX2 LCA5 LCOR LCORL LCP1 LDLRAD4 LEPR LGALS1 LGALSL LGMN LHFPL2 LHX1 LIMA1 LIN7A LLPH LMBR1 LMBRD2 LMTK3 LNPEP LNPK LNX1 LONRF2 LOXL2 LOXL3 LOXL4 LPAR6 LPCAT1 LRBA LRCH3 LRFN1 LRFN4 LRP2 LRP6 LRRC3 LRRC49 LRRC61 LRRC73 LRRC8E LRRFIP2 LRRN2 LSM1 LSM4 LTBP1 LTBP2 LTBP4 LTN1 LUC7L3 LXN LY6D LYPD3 LYPD6 LYPD6B LYPLA1 LYSMD2 LYSMD4 LZTFL1 MACF1 MACO1 MACROD1 MACROH2A2 MAGED1 MAGI1 MALRD1 MAN1A2 MAN2A1 MANEA MANSC1 MAOA MAP2K1 MAP2K3 MAP2K6 MAP3K12 MAP3K14 MAP3K7 MAP3K8 MAP4K1 MAP4K2 MAP4K3 MAPK1 MAPK11 MAPK12 MAPK8IP2 MARCHF1 MARCHF6 MARCKSL1 MARVELD1 MAST1 MAU2 MBD2 MBOAT7 MBTD1 MBTPS2 MCEE MCOLN2 MCOLN3 MCRIP2 MECR MED14 MED21 MED23 MEGF9 MEIS1 MEPCE MERTK MESP1 METRN METTL1 METTL2B METTL8 MFSD6 MGAT5B MIA3 MICA MICAL1 MICB MID1IP1 MID2 MIER1 MIF MIIP MINDY1 MIPEP MIX23 MKLN1 MKNK2 MKRN2OS MLF1 MLH1 MLLT10 MLPH MMD MME MMEL1 MMP15 MMUT MNX1 MOB3C MON2 MOSPD2 MPHOSPH10 MPHOSPH8 MPP2 MPP3 MPPED2 MRAS MRE11 MRGBP MRM2 MRM3 MRPL15 MRPL17 MRPL24 MRPL3 MRPL36 MRPL4 MRPS12 MRPS17 MRPS26 MRPS6 MRTFB MSI1 MSX1 MSX2 MT-CO1 MT-ND4 MT1X MT2A MTA3 MTERF4 MTHFD1L MTM1 MTMR11 MTMR12 MUC1 MUC16 MUC5B MUCL1 MVD MYB MYBBP1A MYBL1 MYC MYCBP2 MYEF2 MYO16 MYO5C MYO6 MYO9A MYPN MZF1 N4BP2 N4BP2L2 N4BP3 NAA16 NAA20 NABP1 NANOS1 NANS NAPEPLD NAT1 NAXE NBAS NBEAL1 NBL1 NBN NBPF1 NBPF10 NBPF14 NBPF15 NBPF3 NBPF8 NCAM2 NCEH1 NCKAP5 NCLN NCOA1 NCOR1 NCR3LG1 NDRG1 NDRG4 NDUFAF4 NDUFAF8 NDUFS6 NDUFV2 NEB NECAB1 NECTIN3 NEIL1 NEIL2 NEK1 NEK7 NEMF NET1 NEXMIF NFE2L3 NFKB2 NGLY1 NHERF1 NHLRC3 NHP2 NHSL1 NICOL1 NINL NIP7 NIPA1 NIPAL2 NIPBL NKD2 NKTR NLE1 NLK NMB NMD3 NME1 NMNAT1 NNT NOL10 NOLC1 NOMO3 NOP16 NOS1AP NOSTRIN NPAS3 NPHP3 NPL NPM3 NPY1R NR1D1 NR2E3 NR2F2 NR2F6 NR4A1 NR4A2 NR5A2 NRCAM NRIP1 NRK NRP1 NSMAF NSMF NT5C2 NT5M NTSR1 NUBP1 NUBPL NUDT1 NUDT15 NUDT17 NUDT7 NUDT8 NUMA1 NUP160 NXNL2 NXPE3 NXT1 NYAP2 OAS1 OCEL1 ODAD1 ODAD3 ODF2L OFD1 OGT OLFM1 OLFML2A ONECUT1 OSBPL7 OSGIN1 OSMR OSTF1 OXR1 OXTR P2RX2 PABPC4 PABPC4L PACS1 PACSIN1 PADI2 PADI3 PAIP2B PANK2 PAQR4 PAQR7 PARD3B PARP11 PARP9 PARVA PBX3 PC PCDH10 PCDH7 PCDH9 PCDHA11 PCDHA12 PCDHA13 PCDHA6 PCDHB10 PCDHB11 PCDHB12 PCDHB13 PCDHB14 PCDHB15 PCDHB16 PCDHB4 PCDHB7 PCDHB8 PCDHB9 PCDHGA1 PCDHGA12 PCDHGA4 PCDHGA5 PCDHGA6 PCDHGA7 PCDHGA9 PCDHGB1 PCDHGB2 PCDHGB3 PCDHGB4 PCDHGB7 PCDHGC3 PCDHGC4 PCED1B PCLO PCMTD2 PCOLCE PCOLCE2 PCSK1N PDCD6IP PDE7A PDE8A PDGFA PDIA2 PDIA5 PDK3 PDLIM1 PDLIM7 PDS5A PDS5B PDSS2 PDXDC1 PDZD4 PDZD7 PECR PELI3 PER1 PET100 PEX12 PGBD1 PGD PGM1 PGM3 PGP PGR PHACTR2 PHB1 PHETA2 PHF1 PHF10 PHF21A PHKG2 PHLDA1 PHLDA2 PHLDB2 PHYH PHYKPL PIAS1 PIF1 PIGO PIGZ PIK3C2A PIK3C2G PIK3C3 PIK3CA PIK3CB PIK3R1 PIKFYVE PIM3 PINK1 PINX1 PITPNM1 PITPNM2 PIWIL4 PJA2 PKD1L2 PKHD1L1 PKIG PKMYT1 PKP3 PKP4 PLAAT3 PLAC1 PLAT PLAU PLCB4 PLCD3 PLCG1 PLCXD3 PLD1 PLEK2 PLEKHD1 PLEKHH2 PLEKHM3 PLEKHN1 PLEKHO1 PLGLB2 PLIN2 PLK3 PLP2 PLPP2 PLPP3 PLPP5 PLPP6 PLPPR3 PLS1 PLXNA4 PLXNB3 PNISR PNMA1 PNPLA2 POC1B POGZ POLK POLM POLR2I POMK POTEF POTEG POTEI POTEM POU2F3 PPFIBP1 PPIF PPM1G PPM1L PPM1M PPP1R12A PPP1R12B PPP1R14B PPP1R15A PPP1R1C PPP1R3C PPP1R9A PPP2R5B PPP3CB PPWD1 PRAG1 PRDM6 PRELID1 PRICKLE3 PRKAR1B PRKAR2B PRKCE PRKCI PRNP PROCR PROM2 PROSER1 PROSER2 PRP4K PRPF18 PRPF19 PRPF8 PRPH PRR13 PRR5 PRR7 PRRG1 PRRX2 PRSS22 PRSS27 PRSS8 PRTFDC1 PRTG PRX PRXL2A PSAP PSCA PSPN PTAFR PTBP3 PTDSS2 PTGES2 PTGFRN PTGR1 PTK6 PTMS PTP4A3 PTPN12 PTPN14 PTPN4 PTPRN2 PURA PUS1 PUS3 PUS7L PUSL1 PYCR3 PYGL PYGM PYROXD2 QKI QPRT QRICH2 RAB11FIP5 RAB15 RAB1B RAB26 RAB2B RAB30 RAB31 RAB3IL1 RAB6B RAB6C RABEP1 RABGAP1 RABGGTB RADIL RAI14 RAMP3 RAP1GAP RAP1GAP2 RAPGEF4 RASD1 RASGEF1A RASGRP1 RB1 RBL2 RBM5 RBMS1 RBPJ RBPMS RC3H2 RCBTB1 RCC1 RCN1 RDH11 REEP1 REEP4 REST RETREG3 REV3L RFTN1 RFX3 RGMB RGS11 RGS16 RGS17 RGS22 RHCG RHEB RHOB RHOBTB1 RHOC RHOD RHOG RHOV RIC1 RICTOR RIMS4 RIN1 RIN2 RINL RIPK4 RLN2 RMND1 RND1 RNF126 RNF144B RNF145 RNF149 RNF150 RNF19B RNF208 RNF223 RNF224 RNPC3 RNPEPL1 ROCK1 RP2 RPGR RPL12 RPL18A RPL22L1 RPLP1 RPP25 RPP30 RPRD1A RPS17 RPS6KA2 RPS6KA4 RPS6KL1 RRAGD RRP1 RRP12 RRP9 RRS1 RSPRY1 RSRP1 RTCA RTKN RTL6 RTN4R RUFY2 RUVBL1 RWDD2A RYR1 S100A11 S1PR3 SAC3D1 SACK1A SACK1E SACM1L SALL4 SAMD15 SAMD4A SAP30 SARM1 SASH1 SAT1 SBNO2 SCAF11 SCAMP5 SCAPER SCARA5 SCCPDH SCIN SCLT1 SCO2 SCRN1 SCRN2 SCUBE2 SDC2 SDR16C5 SEC14L2 SEC14L5 SEC22B SEC24A SEC62 SEC63 SECISBP2 SELENOM SELENOP SEMA3B SEMA3C SEMA4C SEMA4F SENP2 SENP7 SEPTIN6 SERHL2 SERPINA1 SERPINB1 SERPINB9 SERPINE2 SETX SF3B1 SFMBT1 SFR1 SFXN2 SFXN3 SGMS2 SGTA SH2D5 SH3BGRL2 SH3BP1 SH3GL3 SHF SHFL SHH SHISA2 SHPRH SHROOM1 SHROOM3 SIAE SIDT1 SIGLEC15 SIK1 SIL1 SIM1 SIN3B SIPA1L2 SIVA1 SKA2 SLC10A3 SLC10A7 SLC12A2 SLC12A6 SLC16A1 SLC16A14 SLC16A3 SLC19A1 SLC22A15 SLC22A17 SLC22A4 SLC24A3 SLC25A1 SLC25A10 SLC25A12 SLC25A13 SLC25A17 SLC25A29 SLC25A30 SLC25A33 SLC25A40 SLC25A53 SLC27A2 SLC27A5 SLC27A6 SLC29A2 SLC2A10 SLC2A12 SLC2A13 SLC2A14 SLC2A6 SLC30A3 SLC30A4 SLC30A5 SLC31A2 SLC35B3 SLC35C1 SLC35E2B SLC35F6 SLC37A1 SLC38A1 SLC38A12 SLC39A3 SLC39A6 SLC39A8 SLC44A5 SLC47A1 SLC4A3 SLC4A8 SLC52A2 SLC5A6 SLC6A3 SLC6A8 SLC71A1 SLC7A2 SLC7A5 SLC9A2 SLCO4C1 SLITRK4 SLK SLTM SMARCA1 SMARCA2 SMC4 SMIM1 SMIM12 SMIM14 SMIM30 SMKR1 SMOX SMS SMTNL2 SMYD5 SNAPC2 SNAPC3 SNED1 SNRNP35 SNRNP40 SNRNP48 SNTA1 SNX15 SNX16 SNX24 SNX29 SNX33 SOBP SOCS3 SORCS1 SORL1 SOS2 SOX9 SP1 SP110 SP140L SP2 SP6 SPAG4 SPART SPATA2L SPATS2 SPECC1 SPEG SPG11 SPHK1 SPICE1 SPIDR SPIN2B SPIN4 SPNS2 SPOCK1 SPRY1 SPSB2 SPTAN1 SPTB SRCIN1 SRD5A1 SREBF1 SRGAP2 SRGAP2B SRGAP2C SRGAP3 SRI SRPK2 SRR SRSF10 SRSF2 SSBP4 ST3GAL2 ST6GALNAC1 ST6GALNAC4 STAG2 STAM2 STARD8 STARD9 STAT3 STAT4 STAU2 STC1 STC2 STEAP4 STK17A STK3 STK36 STK38 STN1 STON1 STON2 STOX2 STS STX16 STX17 STX18 STX1A STXBP1 SUCLA2 SUGP1 SULT1A1 SUN2 SUOX SUPT20H SURF2 SUSD3 SYBU SYCE1L SYCP2 SYDE2 SYNE1 SYNE2 SYNE3 SYNJ2 SYNPO SYNPO2 SYT10 SYT12 SYT17 SYT7 SYT8 SYTL4 SYTL5 TAF1D TAGLN TAGLN2 TAS2R31 TBC1D2 TBC1D23 TBC1D31 TBC1D32 TBC1D8 TBC1D9 TBCA TBPL1 TBX19 TBX4 TCAF1 TCEA2 TCEA3 TCEAL3 TCF12 TDRD3 TEAD1 TENT4B TEP1 TERF1 TEX14 TEX19 TFAP2A TFAP2C TFEB TFPI TGFB1 TGFBR3 TH THADA THAP6 THBD THEM4 THOC2 THOP1 THRA THRB TIAM1 TIFA TIGD5 TIGD7 TIMP3 TINCR TIPE3 TJP1 TKT TLCD1 TLE2 TM2D2 TM9SF2 TMBIM1 TMBIM4 TMC6 TMC7 TMCC1 TMED5 TMED8 TMEM106C TMEM117 TMEM121 TMEM131 TMEM132A TMEM150C TMEM160 TMEM161B TMEM167B TMEM178B TMEM181 TMEM212 TMEM229B TMEM26 TMEM268 TMEM40 TMEM45B TMEM63C TMEM64 TMEM81 TMEM87B TMEM94 TMLHE TMOD2 TMPRSS2 TMPRSS3 TMPRSS6 TMSB4X TMT1B TMTC2 TNFAIP8 TNFRSF11B TNFRSF12A TNFRSF18 TNFRSF19 TNIK TNKS TNNT1 TNNT2 TNRC18 TNRC6B TOLLIP TOMM40 TOP2B TOR1AIP2 TP63 TP73 TPM1 TPM2 TPP2 TPR TPRG1 TPTE TRABD TRAF1 TRAK1 TRANK1 TRAPPC2 TRAPPC8 TRIM16 TRIM2 TRIM24 TRIM25 TRIM29 TRIM47 TRIM7 TRIP10 TRIP12 TRMT10A TRMT11 TRPC1 TRPS1 TRPV4 TSEN54 TSHZ1 TSKU TSPAN12 TSPAN13 TSPAN14 TSPAN17 TSPAN33 TSPAN5 TSPYL1 TSR3 TSTD2 TTC14 TTC21B TTC28 TTC3 TTC9 TTLL12 TUBA1A TUBA4A TUBB2A TUBB3 TUBB6 TUBB8 TUG1 TULP3 TULP4 TWF2 TWSG1 TXNRD1 TYRO3 TYRP1 UBA5 UBALD1 UBALD2 UBE2L6 UBE2S UBE2V1 UBL3 UBP1 UBR2 UBTD1 UFL1 UGCG UGDH UGT2B17 UHRF2 UIMC1 UNC13B UNC13D UNG UPF3B UPP1 URGCP UROD UROS USP15 USP16 USP18 USP24 USP25 USP34 USP4 USP47 USP48 USP51 UST UTRN VAMP1 VASH1 VASN VAT1 VAV3 VCF2 VCPIP1 VDR VEGFA VEGFB VGF VKORC1L1 VPS13A VPS13B VPS13C VPS36 VPS37B VPS50 VPS53 VSIG10L VWA8 WBP4 WDFY3 WDR19 WDR43 WDR74 WFDC2 WIPF1 WIPI1 XBP1 XK XPO1 XRCC1 XRN1 XYLT1 YAF2 YAP1 YDJC YIF1B YOD1 YTHDC1 YTHDC2 ZBTB1 ZBTB26 ZBTB37 ZBTB4 ZBTB41 ZC2HC1A ZC3H13 ZC3HAV1 ZCCHC24 ZCCHC7 ZCCHC8 ZDHHC11B ZDHHC17 ZDHHC21 ZDHHC22 ZFC3H1 ZFHX3 ZFP14 ZFP30 ZFP69B ZFYVE16 ZFYVE9 ZGPAT ZGRF1 ZIC1 ZIC5 ZKSCAN8 ZMAT3 ZMAT5 ZMYND11 ZNF100 ZNF136 ZNF165 ZNF217 ZNF22 ZNF222 ZNF223 ZNF224 ZNF225 ZNF227 ZNF234 ZNF24 ZNF248 ZNF253 ZNF254 ZNF257 ZNF268 ZNF28 ZNF30 ZNF322 ZNF333 ZNF33A ZNF33B ZNF354A ZNF354B ZNF358 ZNF365 ZNF385A ZNF407 ZNF417 ZNF429 ZNF43 ZNF431 ZNF432 ZNF440 ZNF442 ZNF462 ZNF485 ZNF493 ZNF503 ZNF506 ZNF510 ZNF516 ZNF517 ZNF532 ZNF571 ZNF572 ZNF579 ZNF584 ZNF585A ZNF586 ZNF593 ZNF600 ZNF605 ZNF611 ZNF627 ZNF638 ZNF670 ZNF680 ZNF681 ZNF682 ZNF697 ZNF700 ZNF701 ZNF708 ZNF709 ZNF726 ZNF730 ZNF736 ZNF737 ZNF738 ZNF74 ZNF765 ZNF766 ZNF773 ZNF780A ZNF780B ZNF787 ZNF792 ZNF808 ZNF816 ZNF83 ZNF841 ZNF85 ZNF875 ZNF90 ZNF91 ZNRD2 ZP3 ZSCAN16 ZSCAN21 ZSWIM5
Column: aav5590_Table_S4.xlsx-Diff_Exp_mRNA_EPZ_6d-Table_S4C_Differentially_expressed_transcripts_in_MCF7_cells_following_EPZ_treatment_6_days_by_mRNA-_Seq
Caption: http://advances.sciencemag.org/cgi/content/full/5/2/eaav5590/DC1

Genes (1648): AARS1 AATF ABCA1 ABCF1 ABCF2 ABCF3 ABT1 ACACA ACIN1 ACLY ACP1 ACTB ACTL6A ACTN1 ACTN4 ACTR1A ACTR2 ACTR3 ADA ADAR ADNP ADRM1 AFDN AGR2 AHCTF1 AHCY AHDC1 AHNAK AHSA1 AIMP2 AIP AKAP8 AKAP8L AKR1C1 AKR1C2 AKR7A2 AKT1 ALB ALDH16A1 ALDH18A1 ALDOA ALDOC ALKBH5 ALYREF ANP32B ANP32E ANXA2 ANXA4 ANXA5 ANXA7 AP1B1 AP1G1 AP1M2 AP1S1 AP2A2 AP2B1 AP2M1 AP3B1 AP3D1 AP3M1 APEX1 API5 APOC3 AQR ARCN1 ARF1 ARF4 ARF6 ARFGAP1 ARFGAP2 ARHGDIA ARID1A ARID2 ARL1 ARPC1B ARPC4 ASF1B ASMTL ASNS ATAD2 ATG3 ATIC ATP1A1 ATP2A1 ATP5F1A ATP5F1B ATP6V1C1 ATRX ATXN10 ATXN2L AURKB BACC1 BAG3 BAG5 BAG6 BANF1 BAZ1A BAZ1B BAZ2A BCAS2 BCCIP BCLAF1 BLVRA BLVRB BMS1 BOLA2 BOP1 BPTF BRD10 BRD3 BRIX1 BROX BRPF1 BUB3 BUD31 BYSL BZW1 BZW2 C11orf98 C12orf43 C16orf89 C1orf174 C1orf35 C4A C8orf33 CA2 CACYBP CAD CALM1 CAMK2B CAND1 CANX CAP1 CAPN1 CAPNS1 CAPRIN1 CAPZA1 CAPZA2 CAPZB CARHSP1 CARM1 CAST CBR1 CBX1 CBX3 CBX5 CC2D1A CCAR1 CCAR2 CCDC22 CCDC59 CCDC6 CCDC86 CCT2 CCT3 CCT4 CCT5 CCT6A CCT7 CCT8 CD2BP2 CDC37 CDC40 CDC42 CDC42BPB CDC5L CDC73 CDK1 CDK11B CDK3 CDK9 CDSN CDV3 CDYL CEBPZ CELF1 CENPB CETN2 CFL1 CGN CHAF1B CHAMP1 CHD4 CHD8 CHERP CHLSN CHMP4B CHTF18 CHTOP CIRBP CIZ1 CKAP4 CKAP5 CLIC1 CLIC3 CLINT1 CLTC CMAS CMBL CMPK1 CMTR1 CNDP2 CNOT1 CNOT12 COIL COMMD10 COMMD3 COMT COPA COPB1 COPB2 COPE COPG1 COPG2 COPS2 COPS3 COPS4 COPZ1 COQ6 CORO1A CORO1B CORO1C CORO7 CP CPNE1 CPNE3 CPSF1 CPSF2 CPSF6 CPSF7 CRABP2 CREB1 CREBBP CRIP2 CRNKL1 CS CSDE1 CSE1L CSK CSNK1A1 CSNK2A1 CSRP1 CSTB CSTF1 CSTF2 CSTF3 CTBP1 CTBP2 CTNNA1 CTNNB1 CTNNBL1 CTNND1 CTNND2 CTPS1 CTR9 CTTN CUL1 CUL3 CUL4A CUX1 CWC15 CWF19L1 CYFIP1 DARS1 DAZAP1 DBN1 DBNL DCAF1 DCAF13 DCAF7 DCD DCPH1 DCTN1 DCTN2 DDB1 DDOST DDX1 DDX10 DDX17 DDX18 DDX21 DDX23 DDX24 DDX27 DDX31 DDX39A DDX39B DDX3X DDX41 DDX42 DDX46 DDX47 DDX49 DDX5 DDX50 DDX51 DDX52 DDX54 DDX55 DDX56 DDX6 DECR1 DEK DERA DFFA DHCR7 DHX15 DHX16 DHX36 DHX37 DHX38 DHX40 DHX9 DIAPH1 DIDO1 DIP2B DIS3 DKC1 DLK1 DNAAF5 DNAJA1 DNAJA2 DNAJB1 DNAJC13 DNAJC2 DNAJC7 DNAJC8 DNAJC9 DNM2 DNMT1 DNMT3A DNPEP DNTTIP2 DPCD DPF2 DPY30 DPYSL2 DRAP1 DRG1 DSC1 DSG1 DSP DSTN DYNC1H1 DYNC1I2 DYNC1LI1 DYNC1LI2 DYNLL2 EBNA1BP2 ECPAS EDC3 EDC4 EDF1 EEA1 EEF1A1 EEF1A2 EEF1B2 EEF1D EEF1E1 EEF1G EEF2 EFHD2 EFTUD2 EHMT1 EHMT2 EIF1 EIF1AY EIF2A EIF2S1 EIF2S2 EIF2S3 EIF3A EIF3B EIF3CL EIF3D EIF3E EIF3F EIF3G EIF3H EIF3I EIF3L EIF4A1 EIF4A3 EIF4B EIF4E EIF4G1 EIF4G2 EIF4H EIF5 EIF5A EIF5B EIF6 ELAC2 ELAVL1 ELF1 ELOA ELP2 EMC1 EMD EMG1 ENO1 ENSA EP400 EPB41L5 EPN2 EPPK1 EPRS1 EPS15 EPS15L1 EPS8L2 ERH ERLIN2 ESCO2 ESD ESF1 ESRP1 ESYT1 ETF1 EVPL EWSR1 EXOSC10 EXOSC2 EXOSC3 EXOSC4 EXOSC6 EXOSC8 EZR FAM120A FAM50A FANCD2 FARSA FARSB FASN FAU FBL FBP1 FEN1 FHL1 FIP1L1 FIS1 FKBP15 FKBP4 FKBP8 FLG2 FLII FLNA FLNB FLOT1 FLOT2 FLYWCH2 FMR1 FNBP4 FOXA1 FTSJ3 FUBP1 FUBP3 FUS FXR1 FYTTD1 G3BP1 G3BP2 G6PD GAK GALK1 GAN GAPDH GAR1 GART GATA3 GATA4 GATAD2A GATAD2B GBE1 GCA GCN1 GDI1 GDI2 GEMIN4 GET3 GFPT1 GIGYF2 GIPC1 GLRX3 GLUL GLYR1 GMPS GNAI2 GNB1 GNL1 GNL2 GNL3 GOLGA2 GOLGA5 GOLGB1 GPATCH4 GPD2 GPI GPKOW GPS1 GRB2 GRHL2 GRWD1 GSK3B GSN GSPT1 GSTM3 GTF2E1 GTF2E2 GTF2F1 GTF2F2 GTF2H2 GTF2I GTF3C1 GTF3C2 GTF3C3 GTF3C4 GTF3C5 GTPBP4 H1-0 H1-10 H1-2 H1-3 H1-4 H1-5 H2AC11 H2AC21 H2AC4 H2AZ1 H2BC17 H2BC5 H3C1 H4C1 HACD3 HAT1 HBA1 HBD HCFC1 HDAC1 HDAC2 HDGF HDGFL2 HDGFL3 HDLBP HEATR1 HEATR6 HEXIM1 HIP1 HIP1R HK1 HLTF HMBS HMCES HMG20A HMGA1 HMGB1 HMGB2 HMGB3 HMGN1 HMGN2 HNRNPA0 HNRNPA1 HNRNPA2B1 HNRNPA3 HNRNPAB HNRNPC HNRNPD HNRNPDL HNRNPF HNRNPH1 HNRNPH2 HNRNPH3 HNRNPK HNRNPL HNRNPLL HNRNPM HNRNPR HNRNPU HNRNPUL1 HNRNPUL2 HOOK2 HP1BP3 HRNR HSD17B10 HSD17B4 HSF1 HSP90AA1 HSP90AB1 HSP90B1 HSPA1B HSPA4 HSPA5 HSPA8 HSPA9 HSPB1 HSPD1 HSPH1 HUWE1 IARS1 IDH2 IK ILF2 ILF3 ILKAP IMMT IMP3 IMP4 IMPDH2 INF2 INPP4B INPPL1 INTS3 IPO4 IPO5 IPO7 IQGAP1 IRAK1 IRF2BP1 IRF2BP2 IRF2BPL IRS1 ISY1 ITPR3 IWS1 JPT2 JUP KARS1 KAT7 KDM1A KDM2A KDM3B KDM5B KHDC4 KHDRBS1 KHSRP KIF1B KIF1C KIF21B KIF22 KIF23 KIF2A KIF4A KIF5B KIFC1 KLC1 KLC2 KNOP1 KPNA1 KPNA2 KPNA3 KPNA4 KPNB1 KRI1 KRR1 KRT1 KRT10 KRT13 KRT14 KRT16 KRT17 KRT18 KRT19 KRT2 KRT4 KRT5 KRT6A KRT6B KRT72 KRT77 KRT78 KRT79 KRT8 KRT80 KRT82 KRT9 KTN1 LAD1 LARP1 LARP7 LARS1 LAS1L LASP1 LBR LDHA LEMD3 LEO1 LGALS3 LLPH LMNA LMNB1 LMNB2 LPCAT1 LPP LRPPRC LRRC41 LRRC47 LRRC59 LRRFIP1 LRWD1 LSM14B LSM2 LSM3 LSM6 LTA4H LUC7L LUC7L2 LUC7L3 LXN LYAR MACF1 MACROH2A1 MACROH2A2 MAD1L1 MAGED1 MAGED2 MAGOHB MAK16 MAP4 MAPK14 MAPK3 MAPKAP1 MAPKAPK2 MAPRE1 MARK2 MATR3 MAVS MBD3 MBNL1 MCM2 MCM3 MCM4 MCM5 MCM6 MCM7 MCTS1 MDC1 MDH2 MDN1 MECP2 MED24 MEMO1 MEN1 MEPCE METTL1 METTL3 MFAP1 MGMT MGST3 MIA3 MIDEAS MIF MKI67 MLF2 MLH1 MMS19 MNAT1 MOB1B MOCS3 MOGS MORC2 MORF4L1 MORF4L2 MOS MOV10 MPG MPHOSPH10 MRE11 MRGBP MRI1 MRTO4 MSH2 MSH6 MSI2 MTA1 MTA2 MTDH MTHFD1 MTPN MTREX MVK MYBBP1A MYH10 MYH14 MYH9 MYL12B MYL6 MYO1B MYO1C MYO5A MYO5B MYO5C MYO6 MYOF NACA NACC1 NAGK NAMPT NANS NAP1L1 NAP1L4 NAPA NASP NAT10 NBN NCAPD2 NCAPD3 NCBP1 NCBP2 NCBP3 NCKAP1 NCOA3 NCOA5 NCOR2 NEDD8 NEK10 NELFA NELFB NFIC NGDN NHERF1 NHP2 NIFK NIP7 NIT2 NKRF NLE1 NMD3 NME1 NME2 NMT1 NOC2L NOC3L NOC4L NOL10 NOL11 NOL6 NOL7 NOL9 NOLC1 NOM1 NONO NOP14 NOP16 NOP2 NOP53 NOP56 NOP58 NOP9 NOSIP NPEPPS NPLOC4 NPM1 NPM3 NQO1 NR2F2 NRDE2 NSA2 NSF NSUN2 NSUN5 NT5C2 NTMT1 NUCKS1 NUCLEOLIN NUDCD1 NUDCD2 NUDT16L1 NUDT21 NUMA1 NUP133 NUP153 NUP155 NUP160 NUP188 NUP205 NUP210 NUP214 NUP35 NUP37 NUP50 NUP88 NUP93 NUP98 NUSAP1 NXF1 OGFR OGT OLA1 ORC3 OSTF1 OTUB1 OXSR1 P4HB PA2G4 PABPC1 PABPC4 PABPN1 PAF1 PAFAH1B2 PAICS PALS1 PAPOLA PAPSS1 PAPSS2 PARN PARP1 PAWR PBRM1 PCBP1 PCBP2 PCID2 PCK2 PCMT1 PCNA PCNP PCYT1A PDAP1 PDCD11 PDCD4 PDCD6 PDCD6IP PDLIM1 PDLIM5 PDLIM7 PDS5A PDS5B PDXDC1 PDXK PEBP1 PELP1 PES1 PFDN2 PFDN5 PFDN6 PFKL PFKP PFN1 PFN2 PGAM1 PGD PGK1 PHB1 PHB2 PHC2 PHC3 PHF2 PHF23 PHGDH PHIP PHPT1 PICALM PIN1 PIN4 PKM PKP1 PKP3 PLAA PLCG1 PLEC PLK1 PNKP PNN PNO1 POGZ POLD1 POLD2 POLD3 POLDIP3 POLR1A POLR1B POLR1C POLR1E POLR2A POLR2B POLR2C POM121 POP1 POP7 POR PPA1 PPAN PPHLN1 PPIA PPIE PPIH PPIL2 PPL PPM1B PPM1G PPME1 PPP1CA PPP1CB PPP1R10 PPP1R12A PPP1R13L PPP1R7 PPP1R8 PPP2R1A PPP2R2A PPP4R3A PPP6R3 PPWD1 PRDX1 PRDX2 PRDX5 PRDX6 PREB PRIM2 PRKAR2A PRKCD PRKDC PRMT1 PRMT5 PRMT6 PRP4K PRPF19 PRPF3 PRPF31 PRPF38B PRPF4 PRPF40A PRPF6 PRPF8 PRPS2 PRPSAP2 PRRC2A PRRC2B PRRC2C PSIP1 PSMA1 PSMA2 PSMA3 PSMA5 PSMA6 PSMA7 PSMB1 PSMB2 PSMB3 PSMB4 PSMB5 PSMB6 PSMC1 PSMC2 PSMC3 PSMC4 PSMC5 PSMC6 PSMD1 PSMD11 PSMD13 PSMD14 PSMD2 PSMD3 PSMD5 PSMD6 PSMD7 PSME1 PSME2 PSME3 PSMG1 PSPC1 PTAR1 PTBP1 PTBP2 PTBP3 PTGES3 PTPA PTPN23 PTRH2 PUF60 PUM3 PURB PUS1 PUS7 PWP1 PWP2 PXN PYCARD PYCR3 PYGB QRICH1 RAB10 RAB11B RAB1B RAB21 RAB2A RAB5B RAB5C RAB7A RAB8A RABEP1 RABGAP1 RACGAP1 RACK1 RAD21 RAD23B RAD50 RAE1 RAI1 RALY RAN RANBP1 RANBP2 RANGAP1 RARS1 RAVER1 RB1 RBBP4 RBBP5 RBBP7 RBM10 RBM12 RBM12B RBM14 RBM15 RBM17 RBM19 RBM25 RBM26 RBM27 RBM28 RBM3 RBM34 RBM39 RBM4 RBM42 RBM47 RBM5 RBM8A RBMX RCC1 RCC2 RCL1 RCOR1 RDX RECQL RELA REPIN1 REXO4 RFC1 RFC3 RFC5 RFX5 RIF1 RING1 RIOX1 RMP64 RNF20 RNF31 RNF40 RNH1 RNMT RNPS1 ROCK1 ROCK2 RPA1 RPA2 RPF2 RPL10 RPL10A RPL11 RPL12 RPL13 RPL13A RPL14 RPL15 RPL17 RPL18 RPL18A RPL19 RPL21 RPL22 RPL23 RPL23A RPL24 RPL26 RPL27 RPL28 RPL29 RPL3 RPL30 RPL31 RPL32 RPL34 RPL35 RPL35A RPL36 RPL36A RPL36AL RPL37A RPL38 RPL4 RPL5 RPL6 RPL7 RPL7A RPL7L1 RPL8 RPL9 RPLP0 RPLP1 RPLP2 RPN1 RPN2 RPP25L RPP30 RPP38 RPP40 RPRD1B RPRD2 RPS10 RPS11 RPS13 RPS14 RPS15A RPS16 RPS17 RPS19 RPS2 RPS20 RPS21 RPS23 RPS24 RPS25 RPS26 RPS27A RPS28 RPS3 RPS3A RPS4X RPS5 RPS6 RPS6KB1 RPS7 RPS8 RPS9 RPSA RRBP1 RREB1 RRM2 RRP1 RRP12 RRP15 RRP1B RRP8 RRP9 RRS1 RSBN1 RSF1 RSL1D1 RSRC2 RTCA RTCB RTF1 RTF2 RTRAF RUVBL1 RUVBL2 RXRA RXRB S100A10 S100A11 S100A13 S100P SACK1B SACK1H SAFB SAFB2 SAMD1 SAP18 SAP30BP SARNP SART1 SART3 SBDS SBNO1 SBSN SCAF1 SCAF4 SCAF8 SCFD1 SCRIB SDAD1 SDHA SEC13 SEC16A SEC22B SEC23A SEC23B SEC24A SEC24B SEC24C SEC31A SEC61A1 SEC61B SENP3 SEPTIN11 SEPTIN7 SEPTIN8 SEPTIN9 SERBP1 SET SETD1A SF1 SF3A1 SF3A2 SF3A3 SF3B1 SF3B2 SF3B3 SF3B4 SF3B5 SF3B6 SFN SFPQ SGPL1 SH3BGRL3 SH3GLB2 SHMT1 SIN3A SKIC8 SKP1 SLC25A11 SLC25A5 SLC4A1AP SLFN5 SLTM SMARCA2 SMARCA4 SMARCA5 SMARCC1 SMARCC2 SMARCD2 SMARCE1 SMC1A SMC2 SMC3 SMC4 SMCHD1 SMS SMU1 SND1 SNRNP200 SNRNP40 SNRNP70 SNRPA SNRPA1 SNRPB SNRPB2 SNRPC SNRPD1 SNRPD2 SNRPD3 SNRPE SNRPN SNTB2 SNU13 SNW1 SNX1 SON SORD SP1 SPAG9 SPATS2L SPOUT1 SPR SPTAN1 SPTBN1 SPTBN2 SPTBN4 SREK1 SRGAP1 SRI SRP14 SRP54 SRP68 SRP72 SRP9 SRPK2 SRPRB SRRM1 SRRM2 SRRT SRSF1 SRSF10 SRSF11 SRSF2 SRSF3 SRSF5 SRSF6 SRSF7 SRSF9 SSB SSRP1 ST13 STAG2 STARD10 STAT1 STAT3 STAU1 STIP1 STK24 STMN1 STOML2 STRAP STRBP STUB1 SUB1 SUGP2 SUMO1 SUMO2 SUN1 SUN2 SUPT16H SUPT5H SUPT6H SURF2 SURF4 SURF6 SYMPK SYNCRIP SYNE2 SYTL2 TAF10 TAF15 TAF4 TAGLN2 TANC2 TARDBP TARS1 TASOR TBCA TBCB TBCD TBK1 TBL1XR1 TBL2 TBL3 TBPL1 TCEAL4 TCERG1 TCOF1 TCP1 TES TEX10 TFRC THOC2 THOC3 THOC6 THRAP3 THUMPD1 TIA1 TIAL1 TIGAR TJP1 TJP2 TJP3 TKFC TKT TLE3 TLN1 TLN2 TMCO1 TMED10 TMEM109 TMOD3 TMPO TMSB10 TMSB4X TNIP1 TNPO1 TNPO3 TOLLIP TOMM34 TOP1 TOP2A TOP2B TOR1AIP1 TOX4 TP53BP1 TPI1 TPM1 TPM3 TPM4 TPR TRA2A TRA2B TRAP1 TRIM16 TRIM24 TRIM25 TRIM28 TRIM33 TRIP11 TRIP12 TRIR TRMT112 TRMT1L TRMT2A TRMT61A TRPS1 TRRAP TSG101 TSLIG3B TSR1 TSTD1 TTI1 TTLL12 TTR TUBA1B TUBA3C TUBB TUBB3 TUBB4A TUBB4B TUBB6 TUFM TWF1 TXN TXNDC5 TXNL1 U2AF1 U2AF2 U2SURP UACA UBA1 UBAP2L UBE2D3 UBE2I UBE2L3 UBE2M UBE2N UBFD1 UBQLN2 UBQLN4 UBR4 UBR5 UBTF UBXN1 UBXN7 UFM1 UGDH UHRF1 UNC45A UPF1 UQCRC2 URB1 URB2 USO1 USP10 USP14 USP32 USP36 USP39 USP48 USP5 USP7 USP8 USP9X UTP14A UTP15 UTP18 UTP20 UTP23 UTP25 UTP3 UTP4 UTP6 VARS1 VASP VAV2 VCL VCP VDAC1 VDAC2 VEZF1 VIRMA VPS16 VPS26A VPS35 VRK1 VTA1 VTI1B VTN WAC WAPL WASHC5 WASL WBP11 WDHD1 WDR1 WDR12 WDR18 WDR3 WDR33 WDR36 WDR43 WDR46 WDR74 WDR75 WDR82 WIZ WRNIP1 WTAP XPO1 XPO5 XPOT XRCC1 XRCC5 XRCC6 XRN2 YBX1 YBX2 YES1 YLPM1 YTHDC1 YWHAB YWHAE YWHAG YWHAH YWHAQ YWHAZ YY1 ZC3H11A ZC3H13 ZC3H14 ZC3H18 ZC3H4 ZC3HAV1 ZFP91 ZFR ZFYVE19 ZGPAT ZMYM2 ZMYND8 ZNF148 ZNF185 ZNF207 ZNF217 ZNF281 ZNF316 ZNF326 ZNF512B ZNF592 ZNF638 ZNF687 ZNF845 ZRANB2 ZYX
Column: aav5590_Table_S1.xlsx-A_CTRLs__IgG_Union-Unnamed_2
Caption: http://advances.sciencemag.org/cgi/content/full/5/2/eaav5590/DC1

Paper: PMC6365116 (part 2 of 4)
